Gene lists read by software from the paper's tables and supplementary files (Rummagene). Names were converted to human gene symbols, whatever the organism studied; row order is not kept.

Genes (10): CYP1A1 CYP7A1 ENO3 FMO1 IGFBP2 MAMDC4 P4HA1 PEG10 SHBG SOCS2
Column: Table_2.docx-0-Validation_of_RRA
Caption: have been identified as DEGS in validated datasets. The verification results were presented in **Supplementary Table 2**  Verification of RRA and hub genes using dataset GSE126848  Click here for additional data file

Genes (10): ACSL1 CYP1A1 CYP2A13 CYP7A1 ENO3 FOSB HPGD IGF1R JUNB MYC
Column: Table_2.docx-0-Validation_of_the_hub_gene_of_STRING

Genes (10): AGMAT ENO3 IL32 JUNB KALRN MYC NFIL3 P4HA1 PRKCE TAGLN
Column: Table_2.docx-0-Validation_of_the_hub_gene_of_HIPPIE

Genes (49): ABCB4 ACSL1 AGMAT AKTIP BBOX1 C1QTNF7 CAPN12 CLDN1 COTL1 CXCL10 CYP2A13 CYP7A1 DTL ELAPOR2 ENO3 ERP29 FABP4 FMO1 HPGD HSD17B12 IL32 IP6K3 ITGA8 ITPRID2 KCNN4 KDM1B MAMDC4 MRAS PALMD PEG10 PLA2G2A PLA2G7 PLIN1 PPP1R3C PRKCE RNF43 RPL35A SLC41A2 SRD5A2 SUPT5H TFF2 TM6SF2 TMEM154 TMEM169 TP53I3 TRPM8 UGP2 UNC93A WNT5A
Column: Table_1.docx-0-Supplementary_Table_1_The_96_DEGs_identified_by_RRA_method
Caption: Ninety-six significant DEGs (50 up-regulated and 46 down-regulated) were determined through the integrated analysis (**Supplementary Table 1**)  The 96 DEGs identified by RRA method  Click here for additional data file

Genes (46): AGR2 AMDHD1 ARL14 C7 CADM2 CCDC126 CCKAR CFHR4 CYP1A1 DCAF10 DHRS13 DYNLL1 FAM107A FAM50B FMO4 FOSB GADD45B GNMT IGF1 IGFBP2 IMPDH1 JUNB KALRN LGALS2 MYC NFIL3 NQO1 P4HA1 PPM1K RTN2 SBSN SHBG SLCO1A2 SLIT3 SLITRK3 SOCS2 SRPX STOX1 TAGLN TCN1 THAP10 TMED6 TSPAN13 TSPAN8 VIL1 XKR4
Column: Table_1.docx-0-Supplementary_Table_1_The_96_DEGs_identified_by_RRA_method_2

Paper: PMC6736562
